Paper: PMC10239169
Gene lists read by software from the paper's tables and supplementary files (Rummagene). Names were converted to human gene symbols, whatever the organism studied; row order is not kept.

Column: 12906_2023_Article_3999.nxml--Gene_Name; 12906_2023_Article_3999.pdf-3-Gene_Name
Caption: into the STRING Database (Fig. 3b). There was a total of 44 nodes and **2**  Top 10 target of JCJ-related targets for PD treatmentMAPK3TP53VEGFAPPARGHIF1AMMP9FN1JUNERBB2NFKBIA
Genes (10): MAPK3, PPARG, JUN, ERBB2, NFKBIA, FN1, HIF1A, VEGFA, TP53, MMP9
